Paper: PMC4914109 (part 1 of 3)
Source: Rummagene, which extracts columns of genes from supplementary tables. Genes are given as human symbols even where the study used another organism, and not in the table's order.

Column: supp_gkw263_nar-03094-met-n-2015-File009.xlsx-Table_S4-Unnamed_4
Caption: SUPPLEMENTARY DATA
Genes (1553): EIF4A2, CIRSR, DCC, PRKAR2B, VMP1, MBD2, SLC44A2, MAT2A, TMEM123, ECHDC1, RAB13, MMADHC, MATR3, TBR1, ZNF195, HSD17B4, CSNK1A1, ARPC1B, LARP4, CDC42BPB, CTSB, PHLPP2, CMTM6, EIF2AK2, NCALD, CCDC88A, TTF2, MORF4L2, POLB, GAS6, LAT2, GDPD5, DPF2, RAD23A, CEBPZOS, UQCRC2, ADH1B, PBRM1, RPL23, RAB6B, ITGB5, DNASE1L1, SDC3, KCTD14, ZFAND2A, GOT2, TCEAL3, ROCK2, DGKA, HGSNAT, SLC25A53, PTPN14, VPS13C, DAPK1, PCYT1A, RFX4, KANTR, ZNF678, REXO5, MICU1, NKTR, TMEM64, MKNK2, USP47, XIRP2, SCART1, PDLIM5, ALDH3A2, ABCB4, SAFB2, PDE2A, GLG1, FOXJ3, FILIP1L, PFKFB1, ETFRF1, POLG, PLOD1, ISLR, DRAM2, RARS2, PIP4K2A, CASTOR1, SMAD2, TIE1, CMC1, RNH1, SLC29A1, ART3, CFI, CSNK2A2, MR1, ZNF148, RCOR3, ARL6IP6, LRP1, SFRP4, IFI27L1, ZNF185, ALOX5AP, SCN4A, EBNA1BP2, CYB5D2, SLC24A1, MIF, PLPP3, ANO2, FAM177A1, CRYAB, EFCAB14, OTOS, SV2B, PLD3, ARHGAP30, NDUFB3, S100A10, MRTFB, YY1AP1, VAV3, PPTC7, OXR1, GAPDH, CLDN7, PRDX6, ADGRL4, FMNL2, DOK2, FOXN3, ACRBP, LNPK, CPTP, SERBP1, ITM2B, PSD4, CCT7, FEZ2, CTDSP1, DCAF8, FUBP3, SLC19A2, CYCS, BCAM, OGDH, UBXN7, SYNM, RWDD1, SHANK2, VIM, ADAM18, FUBP1, CLCNKB, SREBF2, ERAP1, ACOT1, SNRPE, THSD7B, LAMC1, YWHAB, ERBB4, CADPS2, SPTBN1, MRPL42, ZNF575, HOMER3, EBF3, TIMELESS, SPOP, NFIB, EPB42, MYH4, CLCN3, TXN, ATG9A, CAB39, MS4A3, MCAM, PFKFB3, STK26, TMEM184B, USP25, NXN, CCDC7, ZCCHC2, RGS11, MUC3A, UQCRC1, MEDAG, MUS81, SEMA3A, CHD2, ARHGEF6, SNX6, MAP3K20, IMMP2L, ACO2, CAPG, HNF4A, MDM2, SLC16A1, GSTK1, EMID1, CLU, SUCO, CHD1L, ADGRA3, CEP128, KDM3A, GPI, VCAM1, PXYLP1, SMIM14, BST2, SIN3A, SOS1, RPL30, FGFR1, CRTAP, GALNT10, COL4A1, ADPGK, PDCD6IP, SLC25A22, FAM180A, FTH1, HDAC7, STIM1, SPAG17, SRRM2, CCT3, SLC20A2, KLKB1, TXNDC15, FHL1, TSPAN12, ANP32B, DMD, CALN1, PYCR1, AR, GTPBP3, ABCC8, TBC1D30, MBNL1, NCLN, BTBD2, PTPRA, ARL6, NCKAP1, ETFA, FAM120AOS, TIMP1, RAF1, ACTB, MYO3B, BAG4, CALM1, ENPP2, FGF1, EFHD2, ABCB8, SNX5, RETREG1, ZNF503, ZNF655, DYNC2LI1, GLI3, SIX1, KLF11, RPL32, PDE4DIP, ALDH2, VDAC3, GSDMA, CAMK2A, HMGB2, PMP22, TEX35, LPAR6, MOK, NDUFS8, DHCR7, NRDC, DUSP3, EPS15, PIK3CD, RPRD1A, CAMSAP2, KNTC1, OLFML1, CRABP2, ABCC9, ATP5MK, SPPL2A, TMOD1, MAP1B, PPP2R5A, UBAP2L, TNNC2, CACNA1F, ACTN4, ZNF558, KDM8, TPM2, ROM1, FPGS, TRERF1, ARSB, AQP4, TMCC1, HEPACAM, DCTN1, CERS2, SCN2A, TLR4, KCTD15, ANKRD50, ABHD3, CDK17, SPIN1, ASAH1, OS9, SPSB4, CPNE3, UBE2J1, STMN1, PTGR1, PPP3CB, UBE4B, PELP1, RBM25, ABLIM2, MYL6, CLIP1, COL6A1, LZTR1, DIPK1A, LTBP4, ERICH1, TFE3, ADIRF, NECAB3, SAA4, WIPI1, MROH2A, TRAF3, CPA3, PI4K2B, ST8SIA2, COPS8, PTRH1, ACAP2, ST6GALNAC3, ZSCAN32, PKN2, ATXN7L1, LDHB, STPG1, MACROD1, SLFN5, SFXN1, CHDH, NHSL3, PCBP3, FNDC3B, NRCAM, CTTNBP2NL, DHX40, ADH7, SBNO1, MOCS1, ARRB2, PIEZO2, CUL4A, KIT, THAP12, CCDC47, ASB8, NNT, ZMYM1, FKBP10, CDYL2, DDIT3, LANCL1, NR2F1, MEF2C, EXOC6B, STX18, SRSF5, TCP1, TPST2, MPV17, TRIM44, EEF1A2, CLK3, NET1, ANKRD13A, LYL1, MED14, DBNDD1, NPAS2, EGFL6, TNS1, CLUH, ALDOA, CERT1, USP33, DPT, HENMT1, PDK2, PLAC9, PTGS1, BLTP1, SLC43A3, FERMT2, TUBA1A, FZD4, ATP13A3, CD163L1, KANK2, PCMTD1, TBC1D4, GTF2F2, TAF1, CD81, TEK, ATP2A2, STK24, CABP2, NDRG1, ANXA6, KPNA4, FASN, CBFA2T3, HERC5, CYB5R3, RALGAPA2, IARS1, DYRK3, TSKU, HFM1, RPL5, TCEA3, MRPL35, CACNA2D4, KATNAL1, ADIPOR2, POGZ, RBBP8, JAML, ALKBH2, ZFP36L1, LAMP2, GBE1, OSCP1, PDE3A, CARS2, SGCB, KIAA0930, LVRN, KCNT1, KLHL18, TMTC2, CTTN, BDKRB2, NHS, FBXO3, IMPA2, REV3L, TRIM6, RFTN1, PAAF1, ITGB1, AP1AR, MYL2, MTCL2, NCAPH2, OAS3, ARHGAP21, ZNF578, PI4KA, MICU2, FAM107B, STXBP1, NOL10, ISCU, DCTN2, TLN2, MOB4, NCOA4, ARMC2, HECW1, BLK, IDH2, NTRK2, SULF2, USP19, CCDC24, MAN1A1, FTL, GINM1, EMILIN1, ACOT7, PDGFRA, INPP5K, CHRNG, CXCL14, ANXA5, FAM217B, EFEMP2, STAU1, PRKAR1A, PPP1CB, NT5C2, TGFBR3L, ZC2HC1C, CCDC40, MOB3A, PHKA2, ADGB, PSMA4, RPS3, ELL2, CAT, ADIPOQ, KRT8, CACNA2D1, RRAGC, PTGER3, NYAP2, ZNF451, EPB41L4B, HIPK2, CWC27, CLDND1, XRCC5, HGF, ALG1, CYP1B1, GIPC2, PRXL2C, UBE4A, TBL1XR1, EMP1, ESR1, EMP3, PIK3CB, SCP2, SESN3, MYRIP, CSDE1, EIF4ENIF1, ADGRA2, IFT43, STAB2, NPL, COQ8A, SLC31A2, ADIPOR1, SQSTM1, NAV3, APCDD1, CLTC, IMMT, PTPN9, UNC13D, MRPS27, ZBED11, POLR3H, ADI1, AGBL2, SEC61A1, TBC1D15, MRPS5, ESYT1, PRKX, GATM, USP2, PCOLCE2, RNF38, WNK1, NARS1, NREP, KMT2E, AHR, TJP1, FAM120C, NFIX, NRG2, TMEM71, MLXIP, ITM2A, CS, SMARCA2, PALM2AKAP2, CXCL12, SORT1, MS4A6A, ACYP1, CFH, PLPPR2, PCM1, DGKB, MAP7D3, BBS9, TXNL1, SLC7A9, PRXL2A, SLC25A11, NPHP4, LAD1, ZBTB16, SEPTIN2, MERTK, PLS3, HSPA2, FGGY, CPT1A, DES, ACAT1, BRD4, FBXO4, AP1G1, TSC22D3, PRRX1, SHOC2, AHCYL1, ZNRF1, APLP2, UACA, LARP4B, IARS2, ARHGEF28, MINK1, KLF7, NUCLEOLIN, DNASE1L3, CYP46A1, SEC22C, SLC4A2, BEST1, LARGE2, CDKL5, ECHDC2, POU2F1, HYOU1, SERINC5, ATXN10, N4BP2, CWC22, PTCD3, VPS39, PSMB9, AKAP9, RNF41, NIN, USP15, CALCB, TMEM108, TAF5L, RBM3, PWWP3B, MEN1, NFIA, CNDP1, TNFSF13B, IK, STAM2, RBPMS2, PRSS56, RPN1, NSUN5, LDHA, SLC37A1, GREM1, ENPP3, LSM14B, FBXO9, TRMT2A, GPAM, FAF1, C9, MAGI3, ZNF280D, MINDY2, TRPM1, ATF7IP, ADK, PRKN, HMGN1, ARR3, SCLT1, MYOZ3, ZNF544, TSPAN2, PCBD2, IFITM3, C3, ZFYVE21, POLE2, GHR, CHCHD10, SF1, HSD17B7, SAR1B, GNAI3, BANF1, PPP1R9A, DTYMK, USP53, ERO1B, GCLC, UQCRFS1, GDI1, ZNF320, ITIH5, DNAJC14, TTC17, CARD10, RNPEP, MXRA7, MTMR10, ACTA1, CCDC82, CTNNB1, GOLPH3, IFNLR1, TMED10, EPB41L3, TMC4, ATXN1, CTSD, RNF145, MAP6, EIF3A, KTN1, NUP50, IGF2BP1, HADHB, ADH5, CCNT2, IL17RD, SRSF11, ABLIM1, RIC3, PABPC1, PDE1B, ZDHHC13, PDZD11, CD302, SEC63, ITGB3BP, ZP2, MCOLN3, NBEAL1, C1RL, NCAN, TMBIM1, CD82, MSI2, HMGN3, AHNAK, RANBP1, GSC, ZNF217, ELF3, LRRC1, ZCCHC7, TDP1, AGAP3, S100A1, ZMAT5, PHF8, GNAZ, SLC10A7, OPTN, AP2A2, ZBTB37, COX4I1, EFNA5, RPS3A, BCL6, DSN1, FGFR2, APOLD1, TIMM23, CCL2, PRPF40A, PRRT4, ASPH, ASB18, GLUL, RPL11, CACNB1, PDE7A, PLEC, VPS29, ADAM32, PICALM, PBX1, GPR157, SORBS1, STK3, FRMPD1, CLMN, GCA, TMEM245, M6PR, LPL, RPS6, ARSL, DZIP1, CAP2, HLA-DRB1, CTHRC1, PRDX4, WNT11, ENPP5, COQ10A, ARSD, SSR1, RPL15, SLC29A4, BAX, CDK19, COMMD6, FBXO11, NEURL1, TMEM11, RELT, DNTTIP2, GAR1, MYO15B, MANBA, DSTN, TSPAN4, RTN4, C18orf21, SLC22A10, ECT2, GGCT, PBLD, WWTR1, HERC1, EYS, PHYHIP, PRKAB2, SCN1B, LMO1, NPC2, PKM, GFAP, COPS7A, KLHL3, ATP5PB, C1orf21, SLCO5A1, EXOC5, ROPN1, FXR1, PRKAA1, PLA2G6, MAP4, MYH15, GNAS, CFAP46, TUFT1, PRPF18, AFF1, CALCOCO2, DSE, CDHR3, MPDU1, ERLIN2, RPN2, RBM26, PDIA5, KARS1, PLIN3, HSP90B1, ATOSA, EDARADD, RANBP17, CD63, R3HDM2, ESYT2, SEC31A, SYT14, FOXP2, NIPSNAP2, PARD6G, PANK2, FBXO2, RRAGD, UBE2E2, CEP164, EML2, BAG3, CNOT2, NMNAT2, HMBOX1, MTUS1, SEC14L1, ATP5IF1, PSMD1, CCSER2, RAD18, SND1, PROM1, SELENOS, LMNB1, MTA2, CEP15, ASS1, HP1BP3, R3HDM1, HLA-F, ENPP1, ITM2C, MUC6, TMC6, CEP83, RANGAP1, CGGBP1, L3MBTL4, MYH6, HSPA9, TMOD3, LUC7L3, CFLAR, DOCK2, NEXN, NOP56, FBXL2, YBX3, SYNE3, TMBIM6, PLEKHG3, OGT, DENND4C, CREM, MYO1D, VRK2, SYNGR1, USF3, C18orf32, TTYH3, PCBP4, TMEM150A, HEXIM2, SLC46A1, CYB561, LZTFL1, RIMS1, MYOZ1, ZDHHC3, KBTBD2, XDH, KANSL2, AKAP1, MYLK3, GLUD1, RHOT1, TAB2, ADGRF5, TLN1, LRRC34, FSTL1, TM9SF3, CDKN1A, IL10RA, ACSS2, GPD1L, BTBD1, CPAMD8, ADHFE1, KDSR, CNOT7, NIBAN2, FBN1, ZEB1, SYDE2, MAJIN, AGFG1, ERRFI1, ACADM, IGF1, CYP20A1, RACK1, NRP1, MRO, ZFR, NR4A1, CERS4, METTL2B, CCDC91, PDGFC, SH3D19, TRARG1, SLC39A8, GABPB1, PSMG2, VKORC1L1, CAPZA1, EIF4H, SLC12A2, TTC3, KPNA3, SLC25A12, ECPAS, BRSK2, FUNDC2, FKBP3, CARM1, NRG1, ZNF410, CCAR1, PTK6, VPS41, PLIN2, UQCRB, GSTM4, TMEM254, ITGA6, DDR1, ZNF638, MYL7, ZFYVE16, TDRD9, ACTR3, EIF5, ATP5F1D, EIF2AK3, HPS3, CPED1, RAB23, DNPH1, GTF3A, NACA, LRP8, RALB, HSPA13, TMED9, SLC12A8, MPRIP, ASRGL1, WFDC3, RABL3, S100A13, HLA-DMB, HECTD1, DST, CANX, ACSL1, UBE2F, LHFPL6, SNAI2, ERLEC1, INTS6L, MDFIC, COX5A, CACNA1G, THUMPD2, MST1R, NDUFB11, N4BP2L2, FBLN7, SNX16, PHF7, HNRNPM, GOLGA4, PROK2, PPM1N, DTWD2, FYCO1, POLI, DENND1B, IFT27, DNAH14, CTSZ, TMEM18, RPGRIP1L, AGL, PUM3, YPEL2, GYG2, NEMF, RPS27L, TNKS2, IGSF1, FAT3, TOR1AIP1, SLC1A3, ATXN7L2, NQO2, RHOQ, MEIS3, PALMD, ARAP1, PDLIM3, BBX, SLC41A2, NOTUM, ANKRD17, CAMK2D, RPS12, ZC3H6, CCNL2, CFL2, AKAP13, MYO19, KANK1, S100A8, RERE, STK40, STAC3, PKD1L3, CUL4B, RPL7A, BBOX1, ZNF516, LAPTM4A, TMEM234, TECR, ERGIC3, AHDC1, UBA3, EIF5A2, PSMD5, ULK4, GAL3ST4, MRPL14, TPCN1, RRP12, TMEM164, ANK2, SKIL, CCZ1B, APPL1, RNF123, CLN3, RARRES1, ANKEF1, CPM, PGM1, CDKN2B, PTGFRN, TYROBP, TUBB6, OLFM1, PHF11, VPS35, ITGB1BP1, QTRT2, MTLN, DDX18, OLAH, TRIM14, PLCH2, PODNL1, SMG7, DYNC1LI2, IFRD1, SFI1, TGOLN2, CADM3, KMT5B, LGALS1, PTPRD, SPINT2, TOB1, LCOR, FCRL5, JCHAIN, TRIM8, ASTE1, MON2, PIGN, EBF1, TRPM7, HOMER2, TLE1, NDUFS3, CAPZB, IL3RA, PTEN, COP1, SCNN1B, TYMP, NAA50, PINLYP, MITF, NDUFB9, PIK3CA, LEKR1, RUNX1T1, SNCB, TSC22D2, SPEF2, TANK, NRIP1, PPP4R3B, NPR3, DAG1, DPY30, CD22, DYNC2H1, PRKD2, LRCH2, BTN3A3, IFI27, HNRNPC, IRF6, NPM1, SIKE1, ARF4, SLC47A1, RUFY2, AHI1, ABI3BP, ARHGEF12, RASIP1, AMPD2, ATP5MJ, PLEKHG1, CD4, JAK1, PTMA, OSBPL1A, CSF3, DESI2, GLIS3, CRYBG1, PLIN1, EGFR, EXOC4, LPP, TOMM20, FCGR3B, PDHX, LRPPRC, SARS1, LOXL1, CALU, RECK, RPLP2, MTSS1, PTPN12, MED13L, RHOBTB3, FSD1L, GXYLT1, UVRAG, CST3, UBE2G1, RPL36, ADA2, MTHFD1, ARL1, PHF21A, TM7SF3, SLF1, SPG11, CCNDBP1, STK25, CDH12, C6, FRA10AC1, ATP2B4, IL6ST, VPS37D, NBPF3, DMXL2, CCNE2, SBK1, HOOK2, PPP6R3, UTP23, HHIP, SLC2A4RG, SREBF1, DDX17, TRAM1, SMAD5, SREK1IP1, TUBG2, ZNF532, TBX1, CYBA, CAMTA1, UBE3A, STRADB, DNAH8, KIAA0232, CIB1, PPP2R5C, ZNF568, ACTL6A, CNKSR2, RAB27A, PRMT2, BCLAF3, CUTC, FSD1, TTC39C, ZFHX4, GABPB2, SNX2, ZNF106, CA3, OSBPL9, BUD31, ZPLD1, TTN, CYC1, LGALS9C, ALPK2, KLHL24, TMEM260, BNIP3L, PABPC4, PELI2, CAPNS1, TMEM143, TSG101, CD59, CHRNB1, EXTL1, SHOX2, NCF2, TMEM59, NBAS, DNAAF3, SPATS2L, RBPJ, RNF19A, SRSF4, SLC9B2, CRK, LETMD1, MARCHF7, P2RX4, CGAS, SLC44A1, VDAC1, SYT8, KIR3DL1, CNOT4, CCND3, COX7A1, ZFAND6, G6PD, PKD2L2, ARSA, KCNQ3, SEC24D, PIN1, TOM1L1, B3GALT5, DRG1, HSD11B2, CTSC, RNFT1, PYROXD2, FITM1, DCAF6, NXPE3, B2M, TNNT3, TFPI, ANAPC16, KDM2B, HRH1, IQGAP1, SSR2, POPDC1, SLC5A12, CABLES1, OLA1, TGFBR3, GRSF1, TM2D2, ZNF706, RPAP3, TMSB4X, TRIM35, KDELR3, SEPTIN7, GLRX5, CTBP2, UFD1, MCF2L, CCNG2, SLC25A16, LIMCH1, ANKRD23, SEMA3C, RBM4, MX1, TMEM205, GPX4, SPCS2, RNF14, ESYT3, JHY, MED6, LAPTM4B, DEPTOR, SAR1A, CAMK1D, WAC, C1S, PPP2R2A, UTS2B, ATP1B3, EGLN3, ACACB, PITX2, SYNPO, TRAPPC2, CRELD2, RMDN1, VAMP3, PPFIBP1, TRPM2, SDC2, DNHD1, CERS6, PTGDR, PPP1R12B, SRRM3, SPARC, ANKH, TPT1, GTF2I, LBHD1, ARL6IP5, FAM234A, WFS1, AAK1, OPRL1, EEF1B2, COMT, RNF130, PGM3, MTA3, SLC66A3, NIPAL2, SRRM1, SEL1L3, RBM4B, FMO3, SDCBP, GSN, INPP4B, CNN3, SMARCA4, SUMO1, SARAF, ANKRD62, SKIC3, CDKN1C, NDUFS1, SERINC3, OLR1, TCF4, LYNX1, CSE1L, ARHGAP26, USP8, NAP1L4, TMPRSS4, TNPO1, COL6A6, PFKM, CHEK1, SUOX, NFATC3, KNL1, CCRL2, DCTN6, SCARB1, ATP11B, MYL12A, SRPK2, MSRB3, PRKCB, CARS1, NFAT5, FBXL5, RRAS2, ATAD2, KIF1B, GNB1, PALS2, IP6K1, RBL1, STAT4, EPAS1, ANO6, PRX, SLC38A11, ANXA2, RPSA, HIPK1, FBXO32, MYO1F, EDEM1, GPX3, PSMA3, EIF4E, ZC3H8, PRSS36, PLEKHA2, SLC19A1, PPIP5K2, NONO, USP9X, CD36, IL32, ING4, OGFRL1, HNRNPH1, DNAJC13, LRRC20, MCM9, LGALS12, HELZ, FREM1, TKT, NHERF1, ZNF875, KLHL30, ANXA7, NOVA1, MAPK3, HOMER1, SVIL, C14orf93, MN1, NUP93, PNISR, CORO1C, AKTIP, HOXA11, DPAGT1, RTN3, PYGM, RAI14, PPFIA1, SNX13, DYNC1I2, RAB6A, ANGPT1

Column: supp_gkw263_nar-03094-met-n-2015-File009.xlsx-Table_S4-Unnamed_5
Caption: SUPPLEMENTARY DATA
Genes (1549): C18orf21, PFKM, PIP4K2A, CD81, EMILIN1, EIF4ENIF1, CD36, ITM2A, BBOX1, ANKEF1, CEP15, JAML, SLC47A1, PRX, CADPS2, RARRES1, TTC39C, EDEM1, RPS6, NHSL3, NPM1, LVRN, HADHB, CDKL5, RNF130, SFRP4, LMO1, CALCB, PTGER3, BCL6, PPFIBP1, IARS1, ACTB, SELENOS, NACA, MTSS1, CNDP1, USP8, YBX3, TRIM8, ADIPOR2, ZNF678, DNASE1L1, UNC13D, FRA10AC1, PSMD5, HEXIM2, PDCD6IP, ZNF217, PIK3CD, EFCAB14, MMADHC, PDLIM3, CACNA2D4, CYB561, CHD1L, CCDC91, SMAD5, MSI2, STXBP1, MYO1F, KDSR, CEP164, SLC2A4RG, OSBPL9, CLK3, SCNN1B, TMBIM6, MYOZ1, FOXN3, ARMC2, PLIN1, ZEB1, MPV17, PALMD, ABCB8, COP1, TJP1, TIMELESS, PPP3CB, LDHB, USP47, ATXN10, NCOA4, CYP20A1, IQGAP1, ANKRD13A, FMO3, PUM3, STRADB, CTSC, BBX, RNF145, GSDMA, KDM3A, TOM1L1, TMEM64, ACTL6A, AAK1, COX7A1, CARM1, IMMP2L, INPP4B, PROM1, CCNDBP1, L3MBTL4, THAP12, ERLEC1, SNX2, CD63, CCT3, HMBOX1, CPM, HEPACAM, SLC37A1, RELT, MATR3, GAS6, DZIP1, SNX5, ASTE1, ABLIM1, FXR1, CARS1, SLC12A8, HOXA11, RPL32, ACSL1, TUBG2, SMIM14, FBN1, ARR3, PPP2R5C, PTMA, TMCC1, RBM4B, ZMYM1, PYGM, MR1, EFNA5, ATXN1, STK3, PHF8, TMSB4X, RBBP8, KATNAL1, DYNC2LI1, PPP2R5A, SLCO5A1, EPB41L3, CERS2, N4BP2L2, CLDN7, HFM1, DPT, SUOX, MS4A3, SLFN5, STK40, TUBB6, LCOR, MPRIP, SERBP1, ACTA1, TRPM7, BST2, ARHGAP30, CNKSR2, NREP, EPB41L4B, AMPD2, FGF1, PRXL2A, CTSB, CAP2, DGKB, FYCO1, BNIP3L, SLC43A3, HMGN3, CACNA2D1, AHNAK, ZNF578, DSTN, TMEM205, OGFRL1, HLA-DRB1, VDAC1, ZNF655, RBM3, OS9, KANSL2, C14orf93, CST3, MTMR10, OPTN, PRMT2, ABCC8, TRAF3, UBAP2L, ZFYVE16, CAB39, SLC44A1, ARHGAP21, PDK2, PTPN14, VPS37D, SLC38A11, CHRNB1, TOMM20, GCA, DCAF8, HELZ, SIX1, MAP4, ETFRF1, WNT11, STK24, CYC1, ZNF451, ZFAND6, OLA1, GALNT10, SQSTM1, GPR157, EEF1A2, NHERF1, RBM4, PTCD3, SUCO, MEDAG, EMP1, EXOC5, MON2, AP2A2, CCL2, PLS3, MYRIP, SREBF2, VCAM1, SUMO1, LPL, LAD1, EPS15, CDKN1C, CFL2, NKTR, IMPA2, FTH1, PTRH1, NR2F1, TCF4, CCSER2, TLN2, SDC3, CABP2, FTL, AHDC1, PTGS1, CAMK2A, HMGN1, AGBL2, CD82, CYBA, CALU, ITGB1BP1, PICALM, ATP11B, MUC6, SRRM2, NUCLEOLIN, MDFIC, HSPA13, TM2D2, ASRGL1, FKBP3, EIF5A2, ANKRD62, RPL5, TGOLN2, EIF3A, BBS9, FBXO9, OSCP1, PMP22, FOXJ3, CERT1, ADGB, ADGRF5, NEXN, USP33, SCP2, ACTN4, ADHFE1, CNOT4, CYP46A1, HOMER1, RASIP1, TBR1, C18orf32, YY1AP1, SULF2, PCM1, MERTK, NT5C2, MCF2L, EMID1, SRRM3, HNRNPC, ZNF638, RPL30, TMEM18, GOLPH3, SIN3A, DRAM2, MN1, GAPDH, PIGN, NNT, SPSB4, PLA2G6, RNF41, SYT8, SERINC3, METTL2B, LUC7L3, PI4KA, SAA4, TGFBR3, CBFA2T3, SH3D19, ALPK2, MBNL1, KANK2, HYOU1, SYT14, ANO2, ERICH1, RANBP17, IP6K1, VMP1, TYMP, PRPF18, RTN4, BAX, IARS2, TMEM11, TRARG1, PPP2R2A, HECW1, PHLPP2, ITGB3BP, R3HDM1, TMEM254, EGFL6, MICU1, GNAI3, PDE2A, ASB8, PRKN, NCF2, SARAF, ZNF532, DHX40, BDKRB2, CDK19, CRK, SPIN1, EXOC4, RPS3A, TMEM150A, TLR4, ITGB5, APPL1, FHL1, FBXO2, TM9SF3, CYB5R3, TSG101, KMT5B, MAN1A1, SPAG17, SCART1, DPF2, VPS35, CUL4A, GYG2, MAGI3, CALCOCO2, ZNF320, SEC63, OLR1, PCBD2, LIMCH1, FCRL5, UBE4B, HNF4A, BLTP1, ADGRL4, SMARCA2, PRDX6, FUNDC2, ZFP36L1, MAPK3, ANO6, POLI, C9, NCAPH2, SLC25A16, TRERF1, CPTP, ZFYVE21, FERMT2, AHI1, CARD10, ABHD3, FAT3, ADH5, SLF1, CRELD2, TUBA1A, ESYT1, RCOR3, SGCB, ZNF568, DCAF6, NUP50, PDE4DIP, NQO2, ZBED11, GGCT, LRRC1, ZNF558, ZNF544, RWDD1, HHIP, IL17RD, SCARB1, ATP5F1D, SRPK2, VAMP3, CFH, PINLYP, ACTR3, JCHAIN, COX5A, RUNX1T1, MEF2C, PLOD1, PDE3A, TNPO1, MYH4, UACA, PCBP4, BCAM, ARSD, ZFR, PPTC7, PYCR1, SLC41A2, PKD1L3, NPC2, CNOT2, POLE2, NCALD, DMD, NCAN, RPL7A, PSMD1, DBNDD1, AGFG1, TMED9, NFIB, FNDC3B, CACNA1G, NEURL1, MINK1, GBE1, NCKAP1, LRPPRC, PCBP3, HOMER3, CTSZ, PXYLP1, MTLN, RAB13, UBA3, BLK, TXNDC15, NOTUM, COL6A1, UBXN7, KIAA0930, TSPAN2, EIF4A2, MRTFB, RPSA, TIMP1, NXN, PIK3CA, BEST1, IFT43, MED14, ITM2B, SEMA3C, KANTR, PCOLCE2, STPG1, PBRM1, CANX, PSMG2, NAA50, PFKFB1, EFHD2, RTN3, INPP5K, UTP23, NIPAL2, GSN, ECPAS, FAM234A, ADH1B, TMEM143, TBC1D30, HOMER2, SLC19A2, PRRT4, PLD3, VPS41, SPCS2, PTPN12, RNPEP, DMXL2, ACRBP, SLC12A2, NHS, DOK2, LGALS9C, PLCH2, GCLC, ST6GALNAC3, PRDX4, ZCCHC2, PDGFRA, MOB3A, PDGFC, USP25, MYO15B, BAG3, SLC66A3, TMEM164, RPGRIP1L, TDP1, EMP3, CRYAB, PANK2, ZBTB16, UBE4A, ATP2B4, ATP5PB, C6, RANGAP1, NET1, SLC16A1, CGGBP1, FBXO11, CYP1B1, ZC2HC1C, CLDND1, GTF2I, TUFT1, C1RL, NBEAL1, FILIP1L, TMEM184B, TRIM6, HSD11B2, DNHD1, SCN1B, TRAM1, MYLK3, RIC3, POLB, SYNPO, KDM2B, KDELR3, FGGY, OTOS, AKAP9, ALKBH2, SPOP, ZCCHC7, RACK1, MAP1B, ANXA2, NIN, MTA2, KIT, ERRFI1, ERGIC3, IFRD1, RHOT1, SORT1, NEMF, BTN3A3, STX18, CABLES1, PCMTD1, FSD1, TBC1D15, CTDSP1, GTF3A, PWWP3B, PLEKHG1, FAM180A, AFF1, PRKD2, NBAS, PHF7, ATXN7L1, PPP4R3B, GABPB2, DYNC1I2, STAT4, IRF6, PGM1, PHF11, LRCH2, AKTIP, PRSS56, PDIA5, MROH2A, CAPZB, CTSD, GIPC2, ADH7, SRRM1, CSE1L, ARL6IP6, CCT7, SORBS1, RRAGD, TMBIM1, CCDC24, MYOZ3, GLG1, SDCBP, ADGRA2, MACROD1, HPS3, RABL3, ACO2, CACNB1, XIRP2, NONO, CXCL14, NXPE3, PARD6G, FAM217B, OGDH, FZD4, LAT2, FITM1, KLHL18, OSBPL1A, SNRPE, GINM1, OAS3, PPM1N, AHR, LPAR6, NOL10, SDC2, CYB5D2, STAB2, S100A10, AR, DESI2, FASN, PRKAR2B, FRMPD1, MXRA7, GAR1, CDYL2, SREK1IP1, FSD1L, HSD17B7, PDE1B, PIEZO2, DDX18, CALN1, RRP12, NPL, STK26, RNF123, CUTC, LETMD1, DPY30, FSTL1, DNPH1, EIF5, CERS4, NDUFB11, FMNL2, CAPZA1, SPEF2, BCLAF3, HECTD1, ZFHX4, CTHRC1, TBC1D4, THSD7B, SEC24D, SLC10A7, DYNC2H1, TM7SF3, ZNF280D, TNFSF13B, CALM1, NBPF3, AP1AR, FAM120AOS, CXCL12, CCDC82, DDIT3, RALB, ECHDC1, MED6, PDZD11, SLC25A11, SRSF5, OLFM1, TOR1AIP1, NFATC3, CPED1, KNTC1, RBPJ, LBHD1, MRPS27, MRPL14, TRIM35, RHOBTB3, LARP4B, FAM120C, PTGDR, PKD2L2, NUP93, ADPGK, LARGE2, RAD18, TBL1XR1, PRKAR1A, ZNF503, RPLP2, C3, RAB6B, EIF4E, DNAH14, WNK1, PSD4, SLC4A2, SHOX2, PLPP3, IL3RA, FCGR3B, CTTN, SCN2A, PTPRD, DAG1, BUD31, STAM2, GHR, ACADM, GREM1, CRTAP, MBD2, CCNL2, SLC25A12, CAMK1D, GRSF1, SPG11, TNNC2, ARSB, DTWD2, SV2B, NDUFS3, HSD17B4, HGSNAT, ATP5MK, NIPSNAP2, MRPL35, S100A13, MAJIN, CUL4B, HGF, IMMT, MLXIP, ADI1, CLTC, TSC22D3, YPEL2, UBE2E2, ZNF706, ARL6IP5, ZNF516, APOLD1, LYL1, COMT, CAMTA1, CD59, MRO, MORF4L2, CNOT7, EYS, ZSCAN32, SREBF1, PKM, SHANK2, TMPRSS4, TXNL1, NARS1, LGALS12, IFNLR1, ATF7IP, DCTN1, MSRB3, ZNF875, ANXA7, CDHR3, ITIH5, CAMSAP2, ACOT7, FKBP10, MS4A6A, ANXA6, STK25, RUFY2, OGT, MYL12A, PAAF1, MOK, CACNA1F, DNAH8, DYRK3, PPP1CB, ERAP1, PIK3CB, NRG2, SLC39A8, MKNK2, TIE1, KCTD15, PABPC1, GTF2F2, TPT1, SAR1A, PPIP5K2, DES, SLC5A12, SLC22A10, NDRG1, DNAAF3, RRAS2, SKIC3, RIMS1, GLI3, MYO19, CCND3, MYL6, PFKFB3, UVRAG, SLC1A3, IGSF1, POLR3H, WAC, PTGFRN, ZMAT5, COX4I1, RBM25, CLCNKB, DRG1, TSKU, DST, ETFA, MYL2, TEK, ZNF185, B3GALT5, LRRC20, KLF11, APCDD1, CDC42BPB, FBXO4, SLC19A1, TECR, PYROXD2, DYNC1LI2, KLKB1, VRK2, EXTL1, RAF1, NRP1, KRT8, PHF21A, EBNA1BP2, SYNE3, CSF3, HSPA9, IQCJ-SCHIP1, ABI3BP, BTBD2, MCOLN3, ATP1B3, ANKRD17, UQCRB, UQCRFS1, KLHL24, CFAP46, POLG, GPX4, KPNA3, PNISR, GABPB1, ZPLD1, CLUH, CAMK2D, CYCS, KIR3DL1, IL10RA, VAV3, ING4, ARPC1B, SMARCA4, CDKN2B, DEPTOR, SAFB2, CMTM6, CWC27, EXOC6B, CIB1, GLUD1, DCC, YWHAB, SLC29A4, ABLIM2, RBL1, TFPI, CHEK1, MANBA, ARHGEF28, RPL11, TCEA3, TMED10, RERE, ATAD2, ZNF575, SKIL, PTK6, KPNA4, NRDC, SIKE1, IGF2BP1, PDHX, TSPAN12, UFD1, NYAP2, UBE2F, RAB27A, TSPAN4, LRP1, RNF19A, AKAP13, RFX4, PRPF40A, HERC5, PTPN9, PODNL1, MTHFD1, MIF, CLU, RPS12, NDUFS8, DOCK2, HERC1, GLUL, GXYLT1, CARS2, CLCN3, CEP128, OLAH, LZTFL1, NRIP1, RFTN1, PLEKHA2, NDUFS1, TSC22D2, ATP13A3, PHYHIP, BTBD1, DCTN6, USP15, SVIL, SNAI2, CRABP2, KLHL30, PABPC4, GLRX5, MTA3, PLPPR2, ROPN1, ADA2, MYL7, CCNE2, MINDY2, S100A1, LDHA, TLN1, ZNF148, ALOX5AP, DUSP3, RPN2, EEF1B2, RAD23A, MTCL2, MRPL42, RBM26, USP2, ART3, AP1G1, ANKRD50, RECK, GTPBP3, CFI, CPAMD8, LAMC1, SEC61A1, COPS8, CHCHD10, VPS39, THUMPD2, RPS3, XRCC5, TTF2, PRKAB2, KCNQ3, GOLGA4, CHDH, LZTR1, EPAS1, UBE2G1, HENMT1, CIRSR, ST8SIA2, DNASE1L3, LYNX1, VPS29, CEP83, MYO3B, MTUS1, TAF5L, TMEM71, GSC, ANGPT1, NFIX, DHCR7, SEC22C, TOB1, SRSF4, MEN1, NCLN, CNN3, N4BP2, SNX6, DNTTIP2, TMC6, NOP56, SCN4A, FOXP2, ATOSA, ZNF195, CCZ1B, ANXA5, ARL6, SYNGR1, NPR3, PPFIA1, ENPP1, R3HDM2, ERBB4, MDM2, DTYMK, APLP2, RAB23, PBLD, SLC31A2, CCDC40, C1orf21, LRRC34, PITX2, ROM1, TNNT3, PKN2, AHCYL1, RNF38, EBF1, ANAPC16, ARHGEF6, SPTBN1, SLC24A1, MAP6, SLC25A53, TRPM2, MED13L, SESN3, ALDOA, IFT27, PLEC, HSPA2, MX1, MOB4, MAP7D3, ZNF410, ALDH2, ENPP3, DNAJC14, BANF1, RPAP3, PHKA2, MOCS1, ITGB1, NFIA, CLMN, TEX35, GATM, ATXN7L2, RPL15, ANK2, JAK1, CADM3, TMEM108, ALG1, ARSA, ASAH1, TRIM14, EDARADD, GPX3, HOOK2, HSP90B1, FEZ2, EGLN3, ASS1, GPAM, TYROBP, CDH12, LTBP4, STAC3, ADIRF, COPS7A, TMTC2, CCDC47, PDE7A, ITGA6, LGALS1, CASTOR1, NPHP4, TMEM245, DAPK1, SBK1, NIBAN2, ZC3H6, ACAP2, PRSS36, SLC7A9, REV3L, LARP4, ADAM32, POU2F1, PBX1, SLC46A1, CD22, RALGAPA2, CCNT2, PLAC9, ELF3, CHRNG, SSR2, GNAS, FGFR2, TTN, ASPH, SMG7, FUBP1, ASB18, TTC3, IFITM3, WWTR1, DSE, TRAPPC2, LHFPL6, RPL36, STMN1, DGKA, FPGS, COL6A6, TGFBR3L, CCAR1, ECT2, UQCRC1, FGFR1, ANP32B, FBXO3, VIM, KLF7, ZFAND2A, NSUN5, PALM2AKAP2, RGS11, PRKX, STAU1, FAM107B, ZBTB37, EML2, RETREG1, CEBPZOS, ARF4, S100A8, SEC31A, CLN3, IK, WFS1, CTTNBP2NL, AGAP3, ACACB, PTGR1, FAM177A1, DSN1, SPPL2A, DENND1B, CHD2, RNFT1, IFI27, USP53, TNKS2, IGF1, ZP2, TTC17, SYNM, PPP1R12B, G6PD, GNB1, ARRB2, NRCAM, DPAGT1, EIF2AK3, PRRC2B, AKAP1, SLC25A22, HNRNPH1, SOS1, FBXO32, ATP5IF1, TMOD3, KNL1, LANCL1, SERPINA3, PRKCB, SBNO1, SHOC2, CFLAR, ARSL, CWC22, KANK1, HDAC7, PELP1, TFE3, NAP1L4, SFI1, TBX1, GOT2, HIPK1, MUC3A, PLIN3, KCTD14, CORO1C, KTN1, ZDHHC13, TAB2, GPD1L, SMAD2, RPRD1A, PGM3, ATG9A, KIF1B, IL32, CD163L1, LRP8, GLIS3, VPS13C, B2M, PROK2, ACSS2, HRH1, PIN1, MAT2A, STIM1, MRPS5, PRKAA1, AQP4, USP9X, CMC1, CCRL2, GAL3ST4, MYH6, GSTM4, EPB42, ANKRD23, CSNK2A2, RANBP1, LPP, LMNB1, PI4K2B, SND1, TMOD1, SSR1, SRSF11, ENPP2, QTRT2, NTRK2, RRAGC, AGL, SLC29A1, CDKN1A, HP1BP3, ATP2A2, GDI1, GDPD5, CD302, IDH2, MCAM, ACOT1, NMNAT2, KIAA0232, ROCK2, FBXL2, OPRL1, ANKH, ADK, SEMA3A, ISLR, ZC3H8, COL4A1, ABCC9, RBPMS2, FBXL5, INTS6L, USP19, NRG1, TIMM23, ADIPOQ, CA3, SLC20A2, TRMT2A, TAF1, USF3, M6PR, CPT1A, SCLT1, CERS6, PSMA4, MCM9, WIPI1, CCDC88A, C1S, MICU2, HLA-F, ACYP1, TDRD9, HIPK2, LAMP2, CS, DNAJC13, KLHL3, HMGB2, DENND4C, PPP6R3, NDUFB9, UBE3A, LSM14B, PLEKHG3, BAG4, PLIN2, FUBP3, SEL1L3, SFXN1, FREM1, POGZ, KDM8, ERO1B, CPNE3, LEKR1, TLE1, NECAB3, VKORC1L1, TPCN1, ACAT1, GSTK1, UQCRC2, SPARC, GNAZ, KARS1, NAV3, TPM2, OXR1, ARAP1, PPP1R9A, SYDE2, ITM2C, HLA-DMB, PTEN, ATP5MJ, ELL2, COQ8A, RARS2, ADAM18, GFAP, MEIS3, POPDC1, ADIPOR1, SNX16, TKT, NDUFB3, TNS1, ABCB4, MYO1D, NOVA1, COQ10A, COMMD6, CSNK1A1, EIF2AK2, RAB6A, LOXL1, EBF3, TANK, PELI2, RMDN1, LNPK, IL6ST, RNF14, GPI, LAPTM4B, PRRX1, UTS2B, SAR1B, BRD4, SNCB, CAT, SPINT2, ARHGAP26, SEC14L1, RPL23, PTPRA, SLC44A2, ERLIN2, VDAC3, CDK17, TRIM44, SOD2, TMC4, ADGRA3, NPAS2, TMEM59, TTYH3, EIF4H, MST1R, IFI27L1, CAPG, TPST2, ESYT2, CCNG2, TMEM234, FBLN7, NFAT5, CSDE1, TMEM260, TMEM123, HNRNPM, RNH1, ECHDC2, PCYT1A, SNX13, KBTBD2, BRSK2, SERINC5, XDH, RAI14, OLFML1, RPS27L, ARL1, P2RX4, DDX17, ARHGEF12, LAPTM4A, KMT2E, NR4A1, FAF1, CREM, PRXL2C, JHY, EFEMP2, SLC9B2, TCP1, SF1, ENPP5, CTBP2, ZNF106, ZDHHC3, RPN1, CAPNS1, DDR1, EGFR, CGAS, MPDU1, MUS81, CD4, DCTN2, PDLIM5, ISCU, ULK4, TXN, ALDH3A2, CTNNB1, MYH15, ESYT3, RHOQ, CPA3, CCDC7, ZNRF1, DIPK1A, PSMB9, KCNT1, WFDC3, ESR1, SPATS2L, UBE2J1, TRPM1, PSMA3, TCEAL3, MITF, CLIP1
